Paper: PMC3808542 (part 3 of 4)
Source: Rummagene, which extracts columns of genes from supplementary tables. Genes are given as human symbols even where the study used another organism, and not in the table's order.

Column: elife01236s004.xlsx-C_5_UTR_vs_iBAQ-Gene
Caption: al., 2011. From untreated MM1.S cells we generated absolute abundance estimates for 3369 proteins (**Figure 5—source data 1**)  mRNA and protein absolute abundance.(A) Absolute copies of mRNA and (B) protein per MM1.S cell at 0 hr as determined using mRNA read density and iBAQ calculation, respectively, as described in the ‘Materials and methods’. (C) Relative 5′ UTR translation at baseline vs absolute protein copies per cell by iBAQ. (D) Extrapolated mRNA and protein copies per cell for 13 genes as used for model fitting as shown in Figure 5—figure supplement 4.DOI: http://dx.doi.org/10.7554/eLife.01236.023
Genes (2257): SP1, SIN3A, RAB18, BZW2, RBM14, CHAMP1, CD40, H1-10, VKORC1L1, PDXDC1, CMAS, RTN3, DOCK10, THUMPD1, PFAS, CCT5, CTR9, FASN, DR1, ATP1B3, H2AZ1, UBTF, DDX10, FAF2, AATF, RAB11FIP1, RPL12, MORF4L1, JUP, DDX5, PTGES3, CCDC86, EIF3M, ABCB8, DCAF1, SAFB2, MTDH, CD58, TOM1, LARP4, CNOT3, SNRPG, ELAC2, SEC23IP, ARF3, IRAK1, AARS1, PMVK, ARFGAP2, FXR2, ATP5MK, IQGAP2, DDX46, TLK2, PRPSAP1, BCAP31, NAP1L1, DNAJC19, CDK2AP2, STK11IP, SDF4, ABCE1, PPP1R12A, MICOS13, NCOA5, RBMX2, MTPN, MRPL38, HNRNPC, BICD2, GPATCH4, CD2AP, CDKN2AIP, LUC7L3, RBM8A, BUD31, PPME1, CALU, PHGDH, APMAP, DNASE2, HACD3, SPATS2, ATAD1, AFG3L2, UBL7, JCHAIN, PPIA, FKBP11, COPS5, SEH1L, GEMIN5, MAGOHB, MLEC, PTRH2, MAGOH, ATOX1, MRPL18, TSR1, SRSF2, MRPL27, FXR1, ST6GAL1, UBE2D3, RTF2, MPC2, TMEM205, CSTF1, RNH1, HDGFL2, EWSR1, DDX42, EIF2B5, AGTRAP, THOC5, PRDX4, OSBPL8, LDHB, POLDIP2, VAMP4, PITPNB, DYNLL2, DCTD, CDC50A, RPS25, PPIL1, ACADVL, RABGEF1, NUP153, HYOU1, PWP2, PSME1, SPECC1L, AP3D1, DFFA, MCM7, AKT1S1, CD59, STXBP3, CHMP2A, LTA4H, NOSIP, PAFAH1B2, ZNF512, EXOC8, CLTC, SNRPF, CD46, ATAD2, TXNDC5, PPP6C, ATP11B, TNS3, USE1, EEF1D, GART, ERAP1, NAA50, TRIM28, POLDIP3, CTSS, UQCRB, BIN2, ATXN10, PSPH, CEBPZ, PSAP, COX7C, SLAMF7, SPAG9, KIF5B, DRG1, MRPS7, RPL18A, DIDO1, ATP6V1H, EIF4E2, GLS, AIP, MRPL55, DYNC1LI1, CDK9, TMEM258, ITGB7, SYMPK, GAS6, HMG20A, PIGY, SEL1L, ZNF296, UGP2, RBM22, MED10, STX12, STRBP, PARN, INPP4A, ACBD3, MED15, RAB5B, MYO1D, EFHD2, OTUB1, PLIN3, CASP2, PDE6D, PDIA4, RPP30, RRP9, ZC3H14, MAN2A1, IWS1, ACTR3, RPS19, MRPS21, AK3, RAB2A, GLUD1, HUWE1, CYB5B, GNA13, PPIG, MCTS1, DSG2, GUSB, NDUFV1, CARMIL1, ARMCX3, PPA1, LAMTOR2, AAMP, CKAP5, SEC61B, RAB14, FERMT3, NDUFA5, LCP2, RPL32, CKS1B, CUL1, KHDRBS1, LBR, TOR1AIP1, DNM2, BAK1, SRP9, TMSB4X, CBL, PRKD3, HNRNPF, SDC1, RNF181, ATP6V1E1, RPS24, OGA, CGGBP1, RRP1B, HMGCS1, CUL4B, FNBP4, PLRG1, ATP6V1B2, RPL35, XPO1, STRAP, COPE, UBXN4, MRPS11, SHOC2, NUDT5, TIMM8A, USP39, CAPZA1, NOL6, CCT2, HADH, RPL18, PHKA1, RNF20, ENOPH1, BLVRB, POLR2A, GOLT1B, ARPC1A, ATP6V1G1, CLIC4, SF3B2, YJU2, UNG, RPL8, FAU, FAH, RTCB, SLC25A1, RNF167, PEA15, RBBP6, TRAT1, COX6C, PPP6R1, ARIH1, DNAJC7, DHX30, PSME3IP1, ATP2A2, CSNK2A2, PDK1, MIER1, PEDS1-UBE2V1, PRDX5, NUP98, GMPS, RBM17, NIPBL, EIF2B3, BAX, PKP2, DHCR7, WDR75, ZNF326, TSLIG2, MEF2C, PREB, DPP9, TIMM13, RPL38, IDE, EIF2B1, AIMP1, TMED10, RELA, IDH2, ARL8A, PDLIM3, ARPC3, WDR5, LARS2, ACTR1A, API5, CDK11B, HSF1, PPP6R3, DNAJC2, NARS1, POU2AF1, PSMG2, SEC14L1, LANCL2, RNF126, CWC15, PDAP1, PURA, FAM162A, DHX29, RAD50, SH3GLB2, TNFRSF17, NDRG1, SLC25A20, CPSF3, SUPT6H, ARHGEF2, ADSL, COPB2, PPP1R8, EMG1, SUMO2, EIF5, CD44, ESF1, PA2G4, STAT3, TRABD, VPS13C, MARCKS, RRM2, CBX1, VPS16, GOLPH3, MRPL14, CHMP1A, DDB1, CISD1, TRAF2, PSMA3, PRP4K, TMED7-TICAM2, GNS, NOP56, TTC7A, EIF5B, TRA2B, EIF6, COX7A2, SYVN1, PSIP1, RAB3IP, CHERP, PSME3, KMT2C, CTNNBL1, WDR4, PEX11B, DDRGK1, SUPT5H, NCBP1, TMOD3, CYB5R1, RPL7, KPNA4, RNF40, ACTL6A, GCC1, CDC73, APOL2, ELOVL1, DDI2, STK4, ILKAP, STMN1, PFN1, TXLNA, PRPF6, NOP2, SLC1A4, TKFC, PSPC1, ERO1A, NDUFS8, AHSA1, NXF1, NDUFS2, FADD, ANXA6, SKIC8, LAMTOR4, EHD1, STT3A, FKBP4, SEPTIN6, LRRC59, CARHSP1, PAICS, EZR, TPP1, TOLLIP, NUSAP1, SLC39A14, AGK, RPL30, STAU2, HEBP1, SNRPA1, LNPEP, GOLGB1, ARL6IP5, DUS1L, RAB21, TOMM34, SYF2, MTHFD1L, BANF1, SURF4, TNPO1, USP5, GANAB, PAK1, SLC1A5, RPAP3, TRMT2A, SMAP2, PRPF18, EIF1AX, TK2, DNAJB1, PSMB2, GMNN, STX5, ABCF2, TMT1A, DNAJA1, SLX9, SRSF9, NCAPG, DPH2, ACAA2, DNAJC10, GATD3, GPS1, ZW10, HSDL2, TXNDC9, SHC1, ST3GAL1, MRPS18C, IKZF3, SH3BGRL3, TCF25, PLEKHO2, MAP2K1, RPL5, PTPN1, CNPY2, NUP133, NFX1, VPS28, CD74, TMSB10, NUP62, WDR33, KPNA3, APEH, NDUFA8, CCDC47, MRPL28, SNX29, PAFAH1B1, RAP2B, PRPF3, UFC1, PSMD4, UBE2L3, TOX4, DDA1, NAA10, TIMCC, SREK1, NUDCD2, RPL3, TMEM165, SMARCE1, RPL19, STOML2, SRM, ATP5MG, PUF60, USP10, YY1, FUS, DNMT1, SUGT1, METAP2, AKAP8, PSMD13, HSPH1, HSD17B4, SMARCD1, VKORC1, CWC27, TFB2M, AIFM1, BROX, SLC4A2, CDK1, ZNF638, REXO2, RNF41, ADAM10, TEX10, PRKACA, LMNB1, PBRM1, RAB5A, SOD1, BIRC6, COA4, SLC25A4, SP100, YTHDC2, SAMM50, ERC1, DOK2, NELFB, SSR3, LAMP5, DAP3, ZNF207, UTP3, REPIN1, DKC1, RPS29, FHIP2A, CIAO2B, FEN1, IRF2BP2, PITHD1, RAB5C, UBA5, NDUFS4, TIPRL, ASCC1, BABAM1, TLE3, LPCAT1, ATL3, ADD1, GYG1, CNN2, MRPS12, FARSA, PAIP2, GRK6, LRBA, FBL, MRPL13, DDX39A, NUBP1, COPZ1, JPT1, CHORDC1, MAN1A1, ARFGAP1, BCKDHB, PRPF8, HIGD2A, SDF2L1, GBF1, PAXBP1, HMGB2, DNAJB11, YWHAZ, PPP1CA, LRCH4, ATP5F1A, RAB7A, RPL28, IFI16, CPSF6, MRPL24, RNMT, SAFB, FTH1, TUBA1B, PSMD3, GRN, PBDC1, HAX1, GDI1, GSPT1, DPP3, IK, WASF2, PSMG1, CAPN2, PDCD5, RRS1, RHOB, BRD4, STX18, DGLUCY, DTYMK, TRIP11, EEF1G, SOD2, KCTD12, GET4, HNRNPAB, SNAP23, ZNF384, NDUFB11, EMD, REEP4, TXNDC11, EZH2, MCM6, ATP6V1F, ETV6, SLTM, HSPB1, UBE2G2, MRPL19, NDUFA3, GALM, EIF4ENIF1, RBM10, PRMT7, CD2BP2, NFKB1, ELOF1, CREB1, TCEA1, POLE3, LSM6, MATR3, MGAT1, GRK2, CSDE1, ARCN1, KPNB1, RPL14, PRMT1, UCHL1, OARD1, MRPL43, SMARCA2, NOP58, RANGAP1, SMARCB1, TRADD, SKP1, MLF2, CLNS1A, RPS21, ANXA7, PSMA1, ETF1, GTPBP1, PIK3C3, RPL36, RRP12, CRYBB1, CRELD2, HERPUD1, DBNL, LSM14A, TFG, PAPSS1, UFL1, SRSF6, RPS6, PPP2R1A, CCAR2, MRPL47, MAPK1IP1L, JAK1, IGBP1, YIPF3, U2AF1, RPS7, PSMC2, MYO6, CHAF1A, RAB8A, NIT1, LUC7L2, PUM1, SSRP1, BCAS2, PSMD1, GRB2, SRPRB, MYH9, MTCH2, RPL10A, COPS8, EIF2S3, COPS7B, PSMA4, HNRNPM, KHSRP, SRP14, TRIM25, CYCS, GNL3L, NUP50, DDX3X, NNT, LYAR, WDFY1, CALR, TRIP10, PSMC1, SCPEP1, AKR1A1, CCT7, MRPS5, ADO, SRSF1, NKRF, PRKAR1A, OSBP, SND1, UBE2J1, PTPN6, HSPD1, C11orf58, GIGYF2, BTF3L4, TBC1D17, RPL39, EIF4A2, TTC9C, ACSL4, P4HA1, RPRD2, INPPL1, OSTC, PRRC2C, UBE2K, PRKCI, HEATR1, MED19, MDH2, LMAN2, BTAF1, ABRACL, EPHX1, CASP3, RPL4, PWP1, TOMM70, NDUFS7, SEC24C, RBM25, ZFP91, MSI2, PABPC4, TEX264, BLTP3A, GLB1, UBE2S, XRN2, LMBRD1, UFM1, GTF2B, DNAJC8, RPS4X, GAS2, ECHS1, PGRMC1, RPS27L, FTSJ1, LRRFIP1, ATP2A3, PRKAR2A, ARHGAP4, COX5A, PDHB, ATP2C1, ST14, SQOR, DDX56, TRAF3IP3, GTF2E2, NMD3, PPP1R14B, STAT2, RPS16, RPA2, COPA, CBFB, ARPC1B, PSMD14, TTC38, EBP, LGMN, SRPK2, TSLIG3A, ACOT9, PRKCA, CCDC97, EML4, THRAP3, ASCC3, KGD4, ACTG1, SIRAL1, SLC30A1, ILF2, METTL16, ANXA5, CLIC2, RBM28, AKAP8L, GLTP, ILF3, GABPA, FKBP1A, TXNDC15, BSDC1, RPS3A, DRAP1, EIF4G1, POLR2I, NUCLEOLIN, ELAVL1, EIF2D, UBE2V2, EIF3D, CIAPIN1, EIF3A, SNX3, RPS20, CKS2, ZNF687, CCT4, CPOX, AP2M1, NAA38, RPL26, MSH6, SFXN1, NDUFA11, NECAP2, WDR37, GTF2E1, ZC3H11A, SSU72, SSB, GAR1, LTV1, USP16, RUVBL2, SCAF1, FHIT, GYS1, TMCO1, SCAMP1, NFYA, MRPS15, RUVBL1, PPP5C, GOLPH3L, RPS12, NTMT1, RTN4, GNL3, RDH13, STAG1, MRPL54, ARFGAP3, OPA3, RNASEH2C, SNAP29, EPB41L2, ALDH18A1, UBL5, CC2D1B, NCKAP1L, SERPINB6, HNRNPUL2, ERGIC2, HNRNPUL1, LSM5, HMGA1, PPP1CC, CNP, MRRF, ZC3H15, PSMB5, MNAT1, POLR1E, MRPL1, WARS1, FOXO3, HDAC7, OXCT1, GFPT1, NFKB2, BKGD, REEP5, RRP8, U2SURP, UBE2L6, PDS5A, COPS6, QDPR, UQCR11, POLA2, RNF213, COA6, RRP1, SRP54, NUDT21, ILK, PDLIM1, IPO7, CPT1A, RBM33, CHCHD3, ELL, B2M, WDR1, DOHH, PTPN23, NUFIP2, MALT1, CASP7, LDLRAP1, RCSD1, CHMP4B, VCPIP1, QRICH1, IRGQ, EEA1, IMMT, NAMPT, MAPRE1, FHOD1, ZC3HAV1, TSC22D4, RHOA, THOP1, STBD1, EXOSC7, NPTN, STK38L, TMX2, CERS2, SET, GTF3C5, NDUFS5, RETREG2, ITM2C, SKIC3, GOT1, IRAG2, SART1, UPF1, ATG3, NBEAL2, USP19, CSNK1A1, POMP, GNB2, HINT1, ESYT1, PEPD, SPECC1, GBE1, KDM3B, GRPEL1, DDX17, MYG1, HINT2, PSMD11, RPL26L1, MTR, TIA1, CCT6A, CPNE3, CCAR1, MRPL30, CNBP, VPS35, UROD, RIC8A, TMA7, AKNA, DDX59, CCDC88B, EIF3J, GSDMD, NCBP2, TCP1, FTL, DCTN3, HSD17B10, APEX1, KPNA1, USP14, GMPPB, PYCR2, CASP8, SRPK1, AP1G1, MAT2A, HEATR5B, IARS1, LSM14B, CUL2, ZMAT2, TARS1, ANP32A, TMX3, AKAP9, COASY, GLO1, SMAD4, PFKL, RAN, GNAI2, HOOK3, RFC4, HTATSF1, DPYSL2, PEBP1, MRPL49, AP2S1, FGD4, RABIF, VDAC3, ADK, VPS4A, SYNCRIP, C11orf68, EIF3K, PKM, ARGLU1, TMEM43, PCM1, PPT1, VASP, HMGN2, XRCC1, COX4I1, EXOSC5, ADAR, PCP4, F11R, HMCES, SACM1L, DDOST, COPS3, TMEM33, MAGED2, PTBP1, DERL1, EFTUD2, HADHB, ELMO1, PLP2, PRDX2, TIMM10, YWHAG, DUSP23, RNGTT, UBA2, RPRD1B, MYL6, PTMA, ATP1A1, RSL24D1, LRPPRC, LSM1, MBD2, RPLP2, LYPLA1, PDCD6IP, WDR55, FIS1, TRMT1, DRG2, ARHGAP1, NDUFAF3, RASSF5, ACADM, IKZF1, CLASP1, G3BP1, TSG101, SMC4, CLU, ETFA, MCCC2, SP3, SEC63, SEC24A, NIP7, MRPL11, IGF2R, MAP4, GATAD2A, RPL21, RAB1A, BCLAF1, NSD2, SFPQ, ARPC5, RABEP1, ALG2, CLPB, TSNAX, GRWD1, CAND1, TLN1, RAD23B, PCBP2, PTK2B, ATP13A3, TRIM4, CANX, CIRBP, POLR2C, ATPAF2, SSBP1, MTA2, PDE12, ECI2, SPCS3, SLC19A1, IRF5, GSTK1, FLOT2, PSMA7, TXNL1, DDX41, CDC42, TAF15, SPATS2L, STX7, DAD1, TMF1, COPS4, KHDRBS3, PPM1G, PAWR, RPL7A, SAR1B, CISD2, CIB1, SON, RCN1, ALDH16A1, DNAJC9, HDGF, PSMA6, DUT, CAP1, RPS11, SRPRA, CLTA, IRF2, NHERF1, TRMT112, GSTP1, DDX1, MRPL2, PSMD10, HNRNPD, SMARCD2, NSUN2, M6PR, ABHD12, EPB41, RAD21, RPS27, CTSD, MSN, CHMP5, WBP11, HCLS1, SGTA, RCC1, RPS14, CNOT7, GSK3B, DHX36, RPL29, SNRPD3, MRPS23, SEC11C, OCIAD2, UQCRC2, PFDN5, SLC7A1, LCP1, USP7, MACROH2A1, TBCE, XRCC6, UBE2Q1, SCFD1, BUB3, IST1, POLB, DYNC1I2, NACC1, PPP4R1, RTCA, SRSF7, YBX3, YTHDF2, PES1, RRM1, SMARCC2, NDUFA2, SUPV3L1, CCDC22, MCMBP, STIP1, MYCBP, HSPBP1, CMC1, DHX38, CHID1, NOL12, PRCC, RPS26, PRDM1, SF3B4, NAE1, RPP38, NRDC, GOSR2, LONP1, DARS1, LMAN1, SCAMP3, COX7A2L, NDUFA10, GPR108, VPS37B, NAXE, LMNA, MOB3A, VAMP2, PDIA6, ARHGDIA, C19orf25, PMM2, TBC1D1, MAP4K1, INTS13, RPL22, RBBP4, SF3B6, SART3, TXNDC17, SNX2, PARP1, TRIP13, PRKD2, SNRPB2, MFGE8, ABHD14B, ALG5, MAPK14, ANAPC16, YME1L1, ZNF706, ACP6, SMC3, RAF1, NT5C2, USO1, MTHFS, TATDN1, RFX5, FAR1, STX17, MEPCE, ME2, UBE2I, SNRPC, HDDC2, ARPC2, TUBB4B, ELMOD2, PDZD11, SAP30BP, SRSF3, LETM1, GNG7, P4HB, ACLY, EIF4A3, RPS19BP1, NOP10, ACSS1, NGLY1, YARS1, UBQLN1, SRRM1, ATP5F1E, BMS1, CAPZA2, CAPNS1, CLPP, MCM5, VPS18, SNRPD2, UTP18, AHCYL1, SCAMP2, SDAD1, DSTN, MFAP1, RPL34, MTREX, UBXN1, SCP2, COMT, KTN1, EIF3G, PSMC4, MRPL16, OTULIN, VAC14, VAPB, GNL2, CDK5RAP3, PSMB1, UNC93B1, OCIAD1, SNRNP70, TMEM214, MCM3, AP1M1, HIGD1A, LSM4, HMOX2, KARS1, RPL37A, OLA1, RECQL, POLD2, DNPEP, DLAT, XPO7, NEK7, UQCRQ, HDLBP, UBE2H, COMMD4, GSR, MRPS25, ADSS2, HM13, SRSF11, BAG3, ALDOC, HSD17B12, KRAS, PRPF40A, DAP, RAP1GDS1, PAPOLA, COMMD6, FNTA, PQBP1, OXSR1, UQCRFS1, SEPTIN7, MBNL1, ATP5PD, NOLC1, TTC1, ZBTB38, UBQLN4, RPL31, CBX5, SRRM2, LIG1, LRWD1, OGDH, TRIR, MPDU1, SLC44A1, KPNA2, PDHX, UNC45A, CCDC9, NUP85, SEC31A, XRCC5, RCOR3, TOP2A, H2AX, SEC11A, BASP1, EHD4, PGAM1, ARHGAP18, ADI1, COPG1, XPO5, SF3A3, RAD23A, PPP1R2, PBXIP1, COPB1, DNAJC1, PSMC3, MKI67, WDR18, LIME1, ATF2, HARS1, CNOT1, CHRAC1, HSPA9, CLPTM1L, SDHAF2, HNRNPK, RAP1B, TRA2A, SRXN1, CMTR1, TERF2, ARHGDIB, HNRNPA1, TSN, AMDHD2, UTP20, LSM7, UTP11, PTGES2, POLR2K, SCAF11, NSDHL, HSPA5, SELPLG, FHL1, SH3BGRL, EIF2S2, MRPL15, ACOT13, GMEB1, RPS23, PDHA1, ZNF143, TM9SF2, COX17, TACO1, EIF4EBP1, EEF2, PPM1B, NUP214, EEF1B2, HNRNPA2B1, MYO18A, ERH, STAU1, DDX24, GMPPA, ITPA, EDC3, AP2B1, EIF3B, JAKMIP1, PRKCSH, PPIE, LSR, RAC2, LAMTOR3, EIF3I, ANP32B, LPXN, ANKRD44, VDAC2, AP3B1, MCM2, TFDP1, SEC24D, DHX15, PLAA, PSMB10, TFIP11, ATP5IF1, RBM34, SF3A2, PHPT1, RMDN3, ARID1A, GTF3C3, PFDN2, VCP, DBI, OSTF1, HNRNPDL, VPS4B, SLBP, U2AF2, BSG, EP300, MANF, TKT, PPP1CB, PSMD5, ATP6V1D, CCDC32, CPSF1, PHF6, AVL9, RPL24, CAPN1, FLNA, CELF2, CDK6, DOCK4, UBAP2L, CPT2, UBA52, NAPG, RANBP2, JMJD6, UFD1, TRMU, AHCY, PGAM5, CSE1L, SNRPA, GMFG, ICAM3, RPS15, TERF2IP, LGALS1, CORO1C, GLRX, PRDX6, MRPL9, TXNDC12, NUP93, SMARCA4, CS, ENO2, PPP2R5D, GM2A, YBX1, MYH10, ARF5, HTRA2, TBK1, ATP5F1C, TMED2, MAP2K2, AP3M1, ERP29, ARID3B, PODXL, NDUFB6, FAM50A, SF1, ZNF593, MBD1, ACTR2, NUP210, GPI, PHB2, KDM2A, PRPF19, AFTPH, PPID, OSBPL3, CHMP2B, IFI35, BTF3, GUK1, OTUD5, SEC16A, IRF2BPL, ATP5F1D, ARMC1, ACSL3, PAF1, GSK3A, PHB1, STK24, POLR2L, NUP107, FRMD8, TUBG1, CAT, LAGE3, PPIF, ERLIN2, EIF4G2, CHMP7, ITSN2, DHRS7, FTO, RBM42, CLCN7, PRPS2, TRAPPC5, BYSL, SH3GLB1, HPRT1, TARDBP, C2CD5, METTL13, CD9, CTBP1, BLVRA, SSNA1, MEF2D, COG3, DLD, PUS1, RABGGTA, PUS7, SLC25A3, RPL27A, HPCAL1, ZMPSTE24, ACAD9, ISCU, EPS15, SMU1, CTSB, NFU1, RPL27, ARFIP1, ANKRD39, NPEPPS, PM20D2, RPL11, RCL1, DIS3, PRPF4, NAT10, KIDINS220, PDRG1, GDI2, SYNGR2, UCK2, HSP90AB1, USP9X, RPS5, PITPNA, SEC23B, ENSA, POLR2E, H3-3B, ARPP19, CD47, TFAM, RNF114, VPS53, NDUFB9, MYBBP1A, AAK1, ERAP2, SNRNP40, SAMHD1, UBE2N, PSAT1, PRDX3, EXOSC9, FMNL1, ZCCHC8, MRPL40, DCTPP1, MPP1, SNRPE, TACC3, TXN2, NUTF2, BID, RBM47, KDM5C, NAGK, RNF13, RPS9, CARS2, TFRC, CUL3, ZNF787, PIP4K2A, HBS1L, PARK7, SELENOF, MRPL4, SF3B5, B4GALT3, LARP7, ITGB1, SYAP1, DDX23, SCAF4, FLAD1, NEMF, STARD5, C8orf33, NRBP1, RPS28, SOAT1, MEMO1, KIFBP, ZFAND6, GAPDH, MCL1, HARS2, PSMB3, SNRNP200, CHD1, TRAM1, COX5B, GLOD4, EXOSC6, SEC61G, RPL15, AGFG1, SAR1A, YLPM1, UBE2G1, NCLN, POLD1, DYNLL1, GORASP2, PDCD6, ACTR1B, NUCB1, ARL8B, C1QBP, DNAJB6, CFL1, LSM12, HCCS, DERL2, CDK12, CHD4, TTC4, BCL2L1, CLN6, UQCRH, SYNRG, RACK1, ZZEF1, HSP90B1, LSS, NDUFV2, CMBL, GNAI3, NUP160, RRBP1, AQR, ALG13, RNPS1, DDX18, TMEM70, CHCHD7, GBA1, DNAAF10, CHTOP, MRPL3, OAT, PURB, MZB1, TFAP4, DCPH1, SEPHS1, SRP19, RPLP0, LLPH, MAT2B, PPAT, RASAL3, HSPA8, LAP3, RPA3, HSH2D, SUB1, CD48, BLMH, ZBTB7B, TMEM192, UBIAD1, COX20, LSG1, COX6B1, NT5DC1, CBX3, SRRT, PPP3CA, DUS3L, YWHAE, VAV1, ATP6V0A1, YWHAB, TMX1, GNB1, UBE2C, YIPF5, NCOA3, GGA2, IPO9, SMC1A, GRSF1, ARPC5L, IQGAP1, CTPS1, RPL13, GNG5, RPA1, TBCB, RPL35A, TBCA, RPN1, VPS29, LNPK, PRRC1, RIF1, N4BP1, IMP4, BDH1, PGD, CPSF2, PICALM, MRPS17, SLC25A11, NDUFS3, USP3, CASP10, SMCHD1, TNPO3, DNAJC13, MCM4, SPCS1, AAAS, STK26, SEC13, TPP2, ADRM1, VAMP8, SLC16A1, SRGN, ARHGEF1, PSMF1, WDR43, PDXK, ACO1, POFUT1, C1orf35, HNRNPR, COMMD5, CDV3, RPS15A, CYTH1, OPA1, FDX1, DDX21, ERP44, OPTN, SHMT2, DNAJC3, MAPK1, PHIP, TAGLN2, PUM3, PPP1R16B, MGST3, EEF1A1, RAB24, EHBP1L1, GOT2, PLEK, CCS, MRE11, IDH1, AK2, DNM1L, RBM39, UBA1, MRPL34, TBL2, PSMD12, VDAC1, ST13, RBM27, ACTN4, LAMP1, DOCK2, PFDN4, CTCF, APPL1, SVIP, PNN, MARCKSL1, HMGN1, SASH3, DAZAP1, ARFGEF2, PSMD6, GOLM1, RPL37, SH3GL1, COX6A1, HIBCH, DYNC1H1, SCARB2, HSPA4, LAS1L, CASP4, FAM3C, RBBP7, SF3B3, RALY, NUP155, USP47, PNPO, SERF2, RO60, NAPA, SDHB, SNRPD1, ABCF3, ELOC, CLINT1, HCFC1, SEC22B, DHX9, CRYZ, HAGH, DCTN5, NCAPH2, EXOC1, PDCD10, ERGIC1, SLC3A2, CHCHD2, JSRP1, DCTN2, SRSF4, PCBP1, DEPTOR, CAST, STAMBP, SH3KBP1, RPS3, PPIH, POGZ, PCYT1A, ARHGAP30, TOMM40, RWDD1, ADA, MTAP, DNAJA2, CCT8, G3BP2, CACYBP, PRMT5, TMED9, ANXA2, YKT6, FKBP2, CAPZB, PRPS1, SS18, AASS, MCCC1, EIF2AK2, WDR3, CAPRIN1, GFM1, RDX, HDAC1, ROCK1, NOC3L, MPHOSPH10, HNRNPA0, WFS1, ENY2, REXO4, STK10, ZBP1, PPIB, TXN, MDH1, PML, DECR1, NR2C2AP, UBE2E1, GTF2F1, YIF1B, UGGT1, PSMA5, MRPL51, PGRMC2, KIF2A, SUPT16H, YWHAQ, PDCD4, CDC5L, RPS8, TIMM10B, TMEM109, TRAM2, CRLF3, TMEM263, NPM1, MICAL1, PHF5A, SUGP2, EIF1AD, NOP14, CTSC, PTPN11, GLDC, HP1BP3, CRKL, POP7, GCDH, NUBP2, GTF2A1, NPC2, PSMD2, ATIC, RANBP3, WRN, INCENP, DDX6, AP1B1, TMEM41B, SEMA4A, LIMD1, ADNP, TRIP12, PLA2G4A, NASP, SETD7, HMBS, TM9SF4, RBM26, MTHFD2, VPS26B, MYO5A, MAP7D1, ANP32E, IRF4, RBM3, PTPA, HNRNPLL, RPLP1, SMNDC1, NUP58, VAPA, PGK1, POLR2D, CIAO1, UBE2D2, ABI1, MFF, CMPK1, RARS1, HSPA4L, MAP2K3, PHC3, GRHPR, COPS7A, CC2D1A, SSR1, EIF2S1, PPP4R2, CLTB, ARMC6, ATP5ME, EDC4, TIAL1, FTSJ3, MRPL37, AKR1B1, AIMP2, MOGS, HGS, SLC7A5, CLPX, NDUFAF4, DCUN1D1, TIMM44, HNRNPU, NHP2, NDUFB4, PAK2, VPS45, LRIF1, PI4K2B, EIF1, MRTO4, WDR74, PATL1, SCYL1, RAB10, LIG3, ZNF622, SERBP1, LARS1, PNP, ANXA11, RASA1, GTF3C4, DIAPH1, PSMB4, DNTTIP2, ACTB, TALDO1, ASNS, CYB561D2, CRIP1, TECR, CIAO2A, FOXRED1, CCL3, MRPL41, RAB27A, FABP5, DARS2, FAM111B, PSMB6, ARL3, GOLIM4, MRPS33, HSBP1, EIF4A1, RCC2, BRD7, IMPDH2, EXOSC4, NUCKS1, PABPC1, NPLOC4, NUDCD3, ARHGAP45, HAT1, ZRANB2, BAZ1B, TACC1, HNRNPH1, POLR2B, IVD, ATP6V1A, PNKP, STK17B, ARSA, MICOS10, HNRNPA3, ATP5PB, ISG20, S100A10, CFAP298, GCA, CNPY3, FUBP1, COQ8A, TBL1XR1, PLPBP, PYGB, THYN1, SNU13, HMGB1, GSTO1, CARS1, RPS27A, MRPL22, GTPBP4, TIMMDC1, NUP205, SMARCC1, NDRG3, ASAH1, MAPKAPK2, SDF2, BABAM2, TUT7, TM9SF3, LMNB2, RANBP1, FUBP3, ARHGAP25, TRIM47, CYRIB, TPD52L2, CNDP2, MCFD2, CKAP4, GLRX3, GATAD2B, TRUB1, CSTB, PSMD7, ANKRD54, ACP1, UAP1, WAPL, BLOC1S6

Column: elife01236s004.xlsx-D_mRNA_protein_for_model-Unnamed_1
Genes (13): SQSTM1, HSP90AB1, HSPB1, HSPA5, LARP4, PSMD3, HSPA1A, PSMD12, CTSD, DNAJB1, DNAJC7, FTL, BAG3

Column: elife01236s002.xlsx-B_Increased_UTR-CDS_vs_0h-GeneID
Caption: when compared to untreated sample in at least three time points after drug exposure (**Figure 3—source data 1**)  5′ UTR translation.(A) RPKM values of reads uniquely mapped to either 5′ UTR or CDS of transcripts (same list of transcripts as in Figure 1—source data 1). Sequence and length of 5′ UTR and CDS (for RPKM calculation) are defined based on the canonical transcript isoform annotated in hg19. (B) Transcripts with 5′ UTR/CDS translation ratio increased ≥twofold at a minimum of three time points compared to transcript 5′ UTR/CDS translation ratio at 0 hr. (C) as in B but for transcripts with decreased 5′ UTR to CDS translation ratio.DOI: http://dx.doi.org/10.7554/eLife.01236.012
Genes (273): TADA3, MYLIP, RPL11, VRK3, ASCC2, EIF2B3, KIN, CXCR4, DHX15, PPP1R35, EEA1, RAC2, ZER1, RPS26, EIF1AD, EEF1G, SEC61B, ADAM28, CCDC93, ACTB, NAP1L1, ATP5F1D, AMD1, SERINC3, EEF1D, IRGQ, HTATSF1, LGALS8, TMEM9, MED12, RFC1, TMED1, GYS1, LCP1, AKAP13, ELMO1, BCL2, ZFP36, CCDC25, MAP3K13, ANKIB1, IFI16, MON1B, CYLD, ZBP1, GLDC, DNASE2, BCL7B, DNAJA1, EEF1B2, RPS15, RMC1, CCNH, ASH1L, CRIPT, MSN, PSMC3, INPP5B, IDH2, CXXC1, EDRF1, DNAJA2, AKT1S1, ISG20L2, CCDC97, GSTO1, CDC25B, YEATS2, RPRD2, TKT, HELZ, RSPRY1, PSAT1, DCAF7, TRAFD1, CCDC32, OSBPL3, STAU1, CCT6A, SEC13, PMVK, NCAPH2, RPS6KA1, HSPA8, UIMC1, GIGYF2, TNPO2, H2BC12, MFAP3, CTR9, HSP90AB1, YBX1, PLEKHM2, POGZ, HTRA2, GJA1, UQCRC2, RPS3, ANGEL2, RPL19, KCTD12, CCDC22, FAM111B, MRPS33, CPNE3, IREB2, DCAF1, RGS16, ANXA5, TMEM167B, ZNF296, UBA52, PLEKHB1, NASP, BLVRB, FTH1, RPS6, MNAT1, GUF1, PRPF6, RBM22, ZDBF2, USP14, TOMM40L, RPL7, CYFIP2, RBM3, TNPO1, RPS3A, CWC22, DOHH, CIRSR, RPL15, MAT2A, TSNAX, RPS19, PFDN4, AP1M1, CCM2, BCAP31, TAGLN2, RPS11, PGAM1, BTF3, SPAG9, RECQL, POLR3F, TUBG1, PFKFB3, TUBB4B, TEAD1, ANKRD44, SH3KBP1, S100A10, GM2A, AAR2, MDM4, RPS10-NUDT3, CDK1, RNF187, ZFX, RPL10A, DLAT, RABGGTA, TSEN34, DCTN2, RPL32, SIL1, CCT5, RPL28, BEX5, NDUFB8, TTC9C, FUBP3, MTAP, SEC14L1, JCHAIN, ENO2, ZFYVE16, PODXL, TRAPPC11, AIFM1, SPTY2D1, KDM4B, IFIH1, SCYL3, CASP4, PCBP2, PTMA, RNF20, BTN2A2, GAPDH, RAB11FIP5, TSR3, SUV39H1, KHDRBS1, ATP6V1G1, RPLP0, TFDP1, DMAC1, SNAPC5, FAU, FGD4, DEDD2, ARPC1A, UBE2A, NCAPD3, TXNIP, KIDINS220, PKM, MRPS15, CST3, PSMB10, PRIM2, RIC1, SLC9A9, ABCF2, PDE12, AHCY, EBP, FHL1, RPL26, RIOK3, RNF19A, GPI, SUMO3, POLR1E, NPM1, EXTL3, YWHAG, RPL37A, SPHK2, SNRPB2, PPIF, RPL41, DCAF8, RAB11A, ST3GAL6, PSMA1, TRIR, GCA, ENPP4, RPS14, ST13, ASNS, KDELR1, CD44, SNRPB, RPL22, CSRNP2, ATP6V0C, MKRN2, SH2D2A, EIF3G, PSMD4, RPL21, NIP7, RCOR3, LARS2, EEF2, HSPA4L, TRRAP, PGK1, FKBP4, GNG5, AP2A2, YIPF3, GIT2, ZKSCAN1, CNIH4, CCDC102A, PCF11, BDH1

Column: elife01236s002.xlsx-C_Decreased_UTR-CDS_vs_0h-GeneID
Genes (219): CDC50A, CD48, OSGEP, UBE2D2, SIRT2, SLC25A17, CNOT10, HIKESHI, TRMT112, PHGDH, SLC9A8, NOCT, SSBP3, NARF, BRAP, FTSJ3, PLOD2, NFE2L2, TRAF6, MED1, SESN1, TUBGCP2, CSF2RB, TMEM184C, GOLIM4, ABHD13, SEC11C, PPP1CA, ORC5, PRR14, PDXDC1, FBXW2, ATP5MJ, UBE2M, TMCO1, AZI2, CRELD2, TMEM248, UBB, EEIG1, SLC39A6, JKAMP, JUNB, PRDM1, ZNF24, TSLIG3A, TMEM9B, EHD4, GOLT1B, CYCS, ACOX1, TAF2, APMAP, STOML2, CRACR2A, RAB18, POLE3, ORAI2, RAB2A, PPP1CC, CASP2, PACC1, HSBP1, MYCBP2, SNRPD2, AIDA, SRXN1, EGLN1, GATAD2A, TMEM167A, UBE2K, HIBCH, NDUFAF3, ASAH1, SLC9D1, RAP2A, DAGLB, FLOT2, TMEM41B, ACSL5, GPBP1, MED31, DAZAP1, ERI3, ERH, MIMS1, LSM5, RNF44, PPHLN1, ATG2B, C6orf62, BTG1, BCKDK, ATF4, SRRM2, CDC73, PCDH1, CEP350, ZFAND2A, NFATC3, HECA, MED13, ATP11B, BAG3, DNAJB9, RMND5B, TJP1, BRD7, ANKRD13A, RBM8A, N4BP1, ETV3, ARPC5L, KLHL20, DBP, SUPT16H, CMTR2, SNRPG, SERPINH1, UCHL1, NCOR2, ANTKMT, SECISBP2L, NDC1, SGPL1, CCDC90B, KCTD9, CISD2, SIGMAR1, SLC30A5, BCL9, B4GALT3, RSU1, ARFIP1, TRIB3, USP7, ALAS1, TMEM243, STARD7, RPS6KB2, MED10, ADCK2, CDC34, SEC63, TMEM161B, PHB1, DAD1, GYPC, ICOSLG, USP33, POC5, FAM3C, TTI1, CAB39, ERGIC1, USP48, CHD9, UBALD1, KPNA4, ISCA1, GRHPR, CHORDC1, TRAM2, SRP19, SHOC2, BRWD1, SLC25A44, SENP5, DNPEP, SLC35B1, IFT57, MSMO1, MBD1, CD200R1, VPS37A, HIPK3, CMAS, SAT1, NKIRAS2, CKS1B, PIK3R1, CLK1, ANKS1A, GMPPA, EIF4EBP2, SCAF8, DENR, TMEM255A, ROCK2, FERMT3, PRPF8, IFNAR1, PPP2R5B, UBE2G1, DYM, TMEM129, MRRF, HIRA, VEZT, DHX29, CLDND1, PLK2, JADE1, CREBZF, ERO1A, GGA2, NKTR, SNRNP70, DCBLD1, ADO, KLHL5, ZMIZ1, ANKRD28, CBFB, GLCCI1, HSPE1-MOB4, WRN, ATP6V0E1, DSTN
